Source: Rummagene, which extracts columns of genes from supplementary tables. Genes are given as human symbols even where the study used another organism, and not in the table's order.

Genes (6): RPS26 RPS15 RPS20 RPS28 RPS16 RPS23
Column: sensors-24-03316.nxml-Table_7-F7_F4

Paper: PMC11174818
